Gene lists read by software from the paper's tables and supplementary files (Rummagene). Names were converted to human gene symbols, whatever the organism studied; row order is not kept.

Genes (1266): AADAC, ABAT, ABCA12, ABCA13, ABCC11, ABCC6, ABHD12B, ABHD3, ABLIM3, ABR, ABTB2, ACACB, ACAT2, ACOT7, ACOX1, ACP6, ACSM2B, ACTN2, ADAM12, ADAM19, ADAM22, ADAM28, ADAM29, ADAMTS14, ADAMTSL1, ADARB1, ADCYAP1R1, ADGB, ADGRB1, ADGRB3, ADGRF5, ADGRG7, ADGRL2, ADGRL3, ADH7, ADIPOR1, ADK, ADRA1A, AFF3, AGAP1, AGBL4, AGMO, AHNAK, AHNAK2, AIDA, AIG1, AK5, AK8, AK9, AKAP6, AKAP9, AKT1, ALCAM, ANAPC5, ANK1, ANKAR, ANKRD26, ANKRD30B, ANKS1B, ANKUB1, ANLN, ANO10, ANO6, ANO7, AP3S2, AP4B1, APBA2, APOO, AREG, ARF4, ARHGAP25, ARHGAP42, ARHGAP8, ARHGEF38, ARHGEF9, ARL9, ARMC8, ARMC9, ARMH4, ARPIN-AP3S2, ARSG, ART1, ASCC1, ASCC2, ASH1L, ASPH, ASTN2, ASXL2, ASXL3, ATAT1, ATF3, ATF7IP2, ATG7, ATOX1, ATP2B3, ATP2C1, ATPAF2, ATXN1, ATXN2, ATXN7L1, AUTS2, AVL9, BANK1, BARD1, BARHL1, BATF, BBS9, BBX, BCAS1, BCAT1, BCOR, BDH2, BET1L, BICD1, BMAL2, BNC2, BRMS1L, BRWD3, BTN3A3, BTRC, C10orf88, C12orf42, C12orf56, C1D, C1QTNF3, C1orf105, C1orf141, C20orf96, C4orf50, C6orf132, C7, C8orf34, C9, C9orf43, CA5A, CA8, CABIN1, CACNA1B, CACNA1C, CACNA1D, CACNA1E, CACNA2D1, CACNA2D3, CACNB2, CACNB4, CAD, CADM2, CALCB, CALHM6, CAMK1D, CAMTA1, CAPN5, CARMIL1, CARS1, CASP5, CAST, CATSPERB, CBLB, CCBE1, CCDC102B, CCDC122, CCDC134, CCDC141, CCDC146, CCDC150, CCDC152, CCDC158, CCDC171, CCDC175, CCDC192, CCDC198, CCDC63, CCDC73, CCDC77, CCDC81, CCDC88C, CCDC91, CCDC97, CCL22, CCND2, CCR6, CCSER2, CD300A, CD36, CD5L, CD8B, CDC42BPA, CDH12, CDH13, CDH18, CDH4, CDH6, CDHR3, CDK14, CDKAL1, CDKL1, CDKL3, CDYL, CELF2, CENPF, CEP112, CEP15, CEP85L, CERS3, CES2, CFAP54, CFAP92, CFDP1, CGB5, CGB8, CGN, CHCHD6, CHD5, CHL1, CHMP3, CHODL, CHP1, CHRM3, CHRNA7, CHST5, CIB4, CIT, CKAP4, CLCA4, CLCNKB, CLIC4, CLIP1, CLK2, CLVS2, CLXN, CMYA5, CNBD1, CNIH3, CNKSR2, CNR2, CNTN1, CNTN4, CNTN5, CNTNAP2, CNTNAP3B, CNTNAP4, CNTNAP5, COL21A1, COL22A1, COL24A1, COL27A1, COL4A1, COLGALT2, COLQ, COX10, COX7A2, COX7B2, CPAMD8, CPB1, CPE, CPEB4, CPLANE1, CPNE4, CPQ, CPSF2, CPVL, CR1L, CRADD, CREB5, CRISP1, CROT, CRYBG1, CSF1R, CSMD1, CSMD2, CSMD3, CSNK2A1, CSRNP3, CTBP2, CTDSP2, CTIF, CTNNA1, CTNNA2, CTNNA3, CTNND2, CTSH, CUBN, CUZD1, CWC27, CYLD, CYP4A11, CYP4X1, CYP7B1, CYTH3, DAPK1, DBNL, DCBLD1, DCC, DCDC1, DCHS2, DCK, DCLK2, DCLRE1B, DCST1, DDI1, DENND1A, DENND1B, DENND2A, DGKA, DGKB, DIRAS2, DIXDC1, DKK2, DLG1, DLG2, DLGAP1, DMAC1, DMBT1, DMD, DMGDH, DMXL1, DMXL2, DNAH12, DNAH2, DNAH3, DNAH8, DNAJB4, DNAJC6, DNM3, DNMT3A, DOCK10, DOCK2, DOCK4, DOCK5, DOCK7, DOCK8, DOK6, DPP10, DPP6, DPPA2, DPY30, DPYD, DPYS, DPYSL3, DRD3, DSE, DUSP12, DYDC1, DYDC2, DYM, DYNC1I1, DYNC2H1, DYRK3, EEA1, EEIG2, EEPD1, EGFL6, EHMT1, EIF2D, EIPR1, ELAPOR1, ELF1, ELMO2, ELMOD2, ELP3, EMCN, EML5, EMSY, ENTPD1, ENTPD6, EP400, EPB41, EPHA3, EPHA6, EPHB2, EPHX4, ERBB4, ERBIN, ERC2, ERG, ESR2, ESRRG, ESYT2, ETFDH, EXO1, EXOC4, EXOSC10, EXPH5, EYS, F13A1, FAF1, FAM120B, FAM135B, FAM13A, FAM151B, FAM168B, FAM216A, FAM219A, FAM227B, FAM24B, FAM3A, FAM9B, FANCA, FAR2, FAT1, FAT3, FAT4, FBH1, FBN1, FBN2, FBXL17, FBXO2, FBXO25, FBXO3, FBXO7, FBXW11, FER, FER1L6, FERMT1, FEZ1, FFAR2, FGF12, FGF14, FGF7, FGGY, FHAD1, FHIP2A, FHIT, FIP1L1, FLRT2, FLRT3, FLT1, FLYWCH2, FMN2, FNBP1, FNDC3B, FNIP2, FOXN2, FOXP2, FPGT-TNNI3K, FRAS1, FREM2, FRMD3, FRMD5, FRMD8, FRMPD4, FSCN3, FSTL5, FUT8, FXYD6, FXYD6-FXYD2, GABBR1, GABRB2, GABRG3, GALK2, GAS2, GATB, GCH1, GCNT3, GDA, GFRA1, GHR, GIGYF2, GIMAP5, GIPC2, GJB7, GLRX, GMFG, GNAQ, GNG7, GON4L, GOPC, GPATCH2, GPC5, GPC6, GPD2, GPM6A, GPR139, GPR149, GPR156, GPR158, GPR176, GPR27, GPR63, GPR87, GRAMD1C, GRID2, GRIK1, GRIK2, GRIK3, GRIK4, GRIK5, GRIN3A, GRM1, GRM7, GRM8, GRXCR1, GTF2F2, GTF2H1, GUCY1A1, GUCY1A2, GULP1, HACD2, HADH, HCN1, HDAC4, HDAC9, HECTD1, HEG1, HERC3, HERC4, HFM1, HHIPL2, HHLA2, HIVEP1, HMG20A, HMX1, HOPX, HPSE2, HRH1, HS1BP3, HS3ST5, HS6ST3, HSD17B12, HSPA5, HSPH1, HTR4, HTRA3, HYDIN, IGF2R, IGSF11, IGSF21, IKZF3, IKZF4, IL16, IL1RAPL1, INHBC, INO80, INPP5D, INTS6, IQCH, IQCJ, IQCM, IQSEC3, IRF2BP2, ITFG1, ITGAX, ITGBL1, ITPR1, ITPRID2, IYD, JAK1, JARID2, KANK4, KANSL1, KANTR, KAT6B, KCNAB1, KCNB2, KCND2, KCNH1, KCNH7, KCNIP1, KCNIP4, KCNJ1, KCNMB2, KCNQ5, KGD4, KHDRBS2, KIAA0040, KIAA0825, KIAA1217, KIAA1671, KIF16B, KIF18A, KIF1C, KIF21A, KIF26B, KIF27, KIFAP3, KIRREL3, KLF13, KLHL1, KLHL13, KLHL18, KLHL2, KLHL3, KMT5A, KPNA3, KRABD5, KRTAP12-3, KRTAP4-1, KRTAP4-2, KSR2, KYNU, L3MBTL4, LAG3, LAMA2, LARGE1, LCE2B, LCT, LDAH, LDB2, LHFPL3, LHFPL6, LHX8, LIN28B, LIN54, LINGO2, LIPC, LIPI, LOC124903372, LONP2, LPP, LRAT, LRGUK, LRMDA, LRP1B, LRRC3B, LRRC49, LRRC4B, LRRC53, LRRC7, LRRC9, LRRIQ3, LRRK1, LRRTM3, LRRTM4, LRSAM1, LSAMP, LSG1, LSM14A, LSP1, LTBP1, LTF, LUZP2, LVRN, LYPD6, LYRM9, M1AP, MACROD2, MACROH2A2, MADD, MAGEB3, MAJIN, MALRD1, MALT1, MAML3, MAN1A2, MAP2K2, MAP3K13, MAP7D3, MAPK10, MAPK6, MAPKAP1, MAPRE2, MARCHF1, MARCHF4, MARCHF6, MARK1, MARK2, MARK3, MAST2, MB21D2, MBD4, MCOLN2, MCPH1, MCTP1, MDH1B, MECOM, MED12L, MED27, MEGF10, MEGF11, MEMO1, MEP1A, MERTK, METTL6, MFAP5, MFSD1, MGAM2, MICU2, MINDY2, MINDY3, MIPOL1, MKLN1, MLF1, MLIP, MMD, MMD2, MMEL1, MMP20, MMP26, MOB1B, MOG, MOK, MON1A, MORN1, MOSPD1, MPND, MRPS28, MTA1, MTMR3, MTMR8, MTUS2, MUC20, MUC6, MUSK, MX2, MYEOV, MYH13, MYH14, MYO16, MYO1D, MYO3A, MYO3B, MYO7B, MYO9A, MYOM1, N4BP2, NAALADL2, NAF1, NALCN, NALF1, NAV2, NBAS, NBEA, NBR1, NCAM1, NCAM2, NCKAP5, NCOR1, NCOR2, NCS1, NDNF, NDST3, NDUFA12, NDUFAF6, NECAP1, NEGR1, NEK11, NEURL1, NEURL1B, NFASC, NFIA, NID2, NKAIN2, NKAIN3, NLGN1, NLRC5, NLRP12, NMBR, NMD3, NMNAT3, NOL4, NOLC1, NOS1, NOS2, NPAS3, NPEPPS, NPLOC4, NPR3, NPSR1, NPTXR, NR1I2, NR5A2, NR6A1, NRG1, NRG2, NRG3, NRXN1, NRXN2, NRXN3, NSA2, NSG1, NTM, NTN4, NTNG1, NTRK2, NUBPL, NUCB2, NUDT19, NUDT7, NUDT9, NUGGC, NUP210L, NXF3, NXPH1, OCA2, OIT3, OPCML, OPRM1, OPTN, OR2L13, OR2M7, OR4F17, OSBP2, OTUD3, OTUD7A, OVCH1, OXR1, OXSR1, P4HA3, PACRG, PAGE2B, PAK3, PAK5, PALLD, PALM2AKAP2, PANX1, PARP1, PAX2, PAX3, PBX3, PCDH15, PCDH9, PCLO, PCM1, PCSK2, PCSK5, PCSK6, PDE11A, PDE1C, PDE4D, PDE4DIP, PDE6C, PDE8A, PDGFD, PDILT, PDLIM5, PDSS1, PDZD2, PDZRN4, PEAK1, PEBP4, PHACTR1, PHACTR3, PHF20L1, PHF21B, PHF3, PHKA1, PHKB, PI4K2A, PIBF1, PID1, PIGC, PIK3CB, PIK3R2, PIK3R3, PIK3R5, PIP5K1B, PITPNC1, PKNOX2, PKP4, PLCB1, PLCL1, PLD5, PLEKHH2, PLOD2, PLPP4, PLPPR5, PLTP, PLXDC2, PNPLA1, POLR1A, POU6F2, PPARD, PPEF1, PPFIA2, PPHLN1, PPM1E, PPP1CB, PPP1R12C, PPP2R2B, PPP3CC, PPP3R1, PPT2, PRCP, PRDM16, PRKCB, PRKCE, PRKCZ, PRKD1, PRKDC, PRKG1, PRKN, PRKRIP1, PRMT3, PRMT7, PRR5-ARHGAP8, PRSS51, PRTG, PRY2, PSD2, PSG6, PSMA1, PSMA6, PSMA8, PTER, PTGER3, PTGFR, PTH2R, PTPRD, PTPRM, PTPRN2, PTPRT, PUM3, PUS10, PUS7, PWWP2B, PXDNL, PYGL, PYHIN1, RAB11FIP4, RAB27A, RAB2A, RAB3IP, RAI14, RALGPS1, RALYL, RANBP17, RAP1GDS1, RAPGEF2, RAPGEF4, RASGRP1, RBAK, RBBP8, RBFOX1, RBFOX2, RBFOX3, RBM6, RBMS3, RCOR1, REDIC1, RELN, RELT, REPS2, RERE, RESF1, RETREG1, REV3L, RFX2, RFX7, RGS6, RGS7, RHOBTB3, RIBC2, RIN3, RMDN2, RNF123, RNF144A, RNF20, RNFT2, RNLS, ROBO2, ROR2, RORA, ROS1, RPGR, RPL34, RPTOR, RSPO2, RSPO3, RSRC1, RUNDC1, RUNDC3B, RUNX1, RXFP1, RYR2, SAMD3, SAMD4A, SAMSN1, SARS2, SCD5, SCLT1, SCN10A, SDCBP, SDCCAG8, SDK1, SEMA3E, SEMA5A, SEMA6D, SERGEF, SETBP1, SETD3, SGCD, SGCG, SGCZ, SGIP1, SGK1, SH2D3C, SH3BGR, SH3BGRL, SH3GL1, SH3GL2, SH3KBP1, SH3RF3, SH3TC2, SHISA6, SHISAL2A, SHISAL2B, SHLD1, SHOX, SI, SIK2, SKA2, SKAP1, SKAP2, SLC16A10, SLC16A6, SLC19A3, SLC1A2, SLC22A10, SLC22A5, SLC22A9, SLC23A2, SLC24A3, SLC24A5, SLC25A21, SLC25A26, SLC25A47, SLC26A5, SLC30A10, SLC30A4, SLC35F3, SLC39A9, SLC41A1, SLC4A10, SLC5A1, SLC5A8, SLC6A11, SLC6A2, SLC9A9, SLC9B2, SLCO1B3, SLCO1C1, SLCO4A1, SLIT2, SLIT3, SMAD9, SMARCC1, SMG1, SMIM8, SMTNL2, SNAP91, SND1, SNRK, SNRNP27, SNTG1, SNUPN, SNX13, SOBP, SOCS5, SORCS2, SORCS3, SORL1, SOX13, SOX5, SOX6, SPAG1, SPAG16, SPATA6, SPEF2, SPHKAP, SPMIP7, SPOCK1, SPOCK3, SPON2, SRPK2, SSH2, ST18, ST6GALNAC3, ST7, ST8SIA1, STARD3NL, STAU2, STIL, STIM1, STK3, STK32A, STK32B, STON1, STON1-GTF2A1L, STOX2, STPG3, STXBP5L, SUCLA2, SUGCT, SUSD3, SVEP1, SYN3, SYNC, SYNE1, SYNPO, SYNPR, SYT1, SYT10, SYT14, TAF3, TAFA2, TAOK1, TASP1, TBC1D16, TBCCD1, TBL1X, TBX10, TCERG1L, TCIM, TEAD1, TECRL, TEKT1, TENM1, TENM2, TESC, TESK2, TET1, TFEC, TGS1, THADA, THAP10, THBS4, THSD4, THSD7A, THSD7B, TIAM1, TIAM2, TIMM23B, TLK1, TM2D1, TM2D3, TM4SF20, TM4SF5, TMC5, TMEFF2, TMEM117, TMEM131L, TMEM163, TMEM182, TMEM212, TMEM232, TMEM260, TMEM40, TMEM45A, TMEM9, TMPRSS3, TMPRSS9, TMX3, TNFAIP6, TNFRSF11A, TNIK, TNNI3K, TP63, TPCN2, TPD52, TPD52L1, TPH2, TPRG1, TPST1, TPTE2, TPX2, TRAF3IP2, TRHDE, TRIM29, TRIM39, TRIM39-RPP21, TRIM4, TRIM49, TRIM66, TRIM9, TRIO, TRIOBP, TRIP4, TRMT11, TRPC6, TRPC7, TRPM1, TRPM3, TRPM6, TSC22D1, TSHZ2, TSNARE1, TSPAN15, TSPAN8, TSPEAR, TTC24, TTN, TUSC3, UBE2K, UBE2V2, UBE2W, UBE3A, UBR1, UBR7, UMAD1, UNC13B, UNC13C, UNC5C, UNC5D, UNKL, UPK3B, UQCRC2, USH2A, USP1, USP15, USP4, UTRN, UVRAG, VAC14, VAPB, VAT1L, VAX2, VEPH1, VIL1, VPS53, VTI1A, WARS1, WDR20, WDR25, WDR41, WDR45B, WDR89, WEE1, WNK2, WNK3, WNT3A, WRAP73, WWP2, XIAP, XKR6, XKR9, XPNPEP3, XRCC2, ZBBX, ZBTB11, ZBTB20, ZBTB41, ZC3HAV1, ZCCHC7, ZCWPW2, ZDHHC16, ZEB1, ZFYVE9, ZGRF1, ZMAT4, ZNF239, ZNF268, ZNF319, ZNF33B, ZNF350, ZNF385B, ZNF385D, ZNF396, ZNF492, ZNF544, ZNF568, ZNF577, ZNF587, ZNF600, ZNF676, ZNF682, ZNF704, ZNF729, ZNF766, ZNF793, ZNF804B, ZNF90, ZNF91, ZNF98, ZRANB3, ZSCAN2, ZSWIM7
Column: 41467_2020_15271_MOESM5_ESM.xlsx-MShef11_Y27632_mutated_FPKM-ID
Caption: Across all subclones, we detected 5695 de novo SNVs in **4**  Supplementary Data 4

Genes (835): ABCA13, ABCB7, ABTB3, ACBD6, ACSL6, ACTN1, ADAM12, ADAM18, ADAMTS12, ADAMTSL1, ADARB2, ADCY2, ADGRA1, ADGRB3, ADGRL3, ADGRL4, ADIPOR2, ADPRHL1, AFG1L, AGBL4, AIRIM, AK8, AKAP9, AKR1B10, AKR1C2, ALDH1A2, ALDH6A1, ALMS1, ALOX12B, ALPK2, ALPK3, AMPD1, ANKRD12, ANKRD30A, ANKRD30B, ANKS1A, AOAH, AOPEP, APP, ARB2A, ARHGAP10, ARHGAP21, ARHGAP22, ARHGEF10, ARHGEF37, ARID1A, ARID1B, ARID2, ARMC9, ARMH1, ASB5, ASCC1, ASIC2, ATP13A4, ATP2C1, ATP6AP2, ATP6V0E1, ATP8A2, ATP9B, ATXN1, AUTS2, BABAM2, BACH2, BANP, BBOF1, BBS10, BBX, BCAS1, BCAS3, BCKDHB, BCL9, BHLHE41, BIRC3, BLTP3B, BMERB1, BMP6, BPY2B, BRAP, BRMS1L, BRWD1, BSN, BTNL3, BTRC, C11orf52, C11orf65, C12orf75, C2orf15, C4orf17, C4orf51, C6orf58, C8orf34, C9orf43, CA10, CA8, CACNA1B, CACNA1C, CACNA1D, CACNA2D3, CADM2, CADPS2, CALCR, CALN1, CAMK2B, CAMTA1, CAPN14, CARMIL1, CAST, CAV2, CCDC13, CCDC152, CCDC171, CCDC178, CCDC181, CCDC186, CCDC39, CCDC60, CCDC88C, CCDC93, CCNB3, CCND1, CCSER1, CD274, CD28, CD300A, CD36, CDC42BPB, CDCP1, CDH12, CDH13, CDH18, CDH19, CDH4, CDH6, CDH8, CDHR1, CDK12, CDK14, CDYL2, CEACAM21, CECR2, CEP135, CEP72, CES3, CFAP418, CFAP54, CFHR2, CFLAR, CFTR, CHADL, CHFR, CHI3L2, CHIC1, CHN2, CHRM3, CHRNA7, CHST15, CIT, CLEC12A, CLIC4, CLMB, CLYBL, CMPK2, CMYA5, CNNM2, CNOT1, CNTN3, CNTN4, CNTN5, CNTNAP2, COA1, COL16A1, COL22A1, COL23A1, CPAMD8, CPNE4, CPQ, CREB5, CRISP1, CSDC2, CSF2RA, CSGALNACT1, CSMD2, CSNK2A1, CTNNA2, CTNNA3, CTNND2, CUX1, CUZD1, CWF19L2, CYLD, CYP4X1, CYP7B1, CYP8B1, DAB1, DAPP1, DCAF8, DCC, DCDC1, DCTN3, DDC, DDX4, DESI1, DFFB, DGKB, DIAPH3, DIDO1, DIO2, DIP2C, DIPK1B, DKC1, DKK2, DLG2, DLGAP2, DLGAP5, DMBT1, DMD, DNAAF5, DNAH10, DNAH3, DNAJC3, DNAJC7, DNM3, DOK6, DPY19L1, DPY30, DSCAM, DSEL, DTNA, DUXA, DYNC1LI2, DYRK3, DYTN, EDA, EDEM2, EDNRA, EEA1, EEF1D, EHBP1, EIF2B5, EIPR1, ELAVL3, ELAVL4, ELF1, ELMO2, ENKUR, ENOX2, ENTPD3, EPHX2, EPHX4, EPSTI1, ERBB4, ERBIN, ERC2, ERG, ESR2, ESRRA, EYS, FAM107B, FAM169A, FAM171A2, FAM24B, FANCL, FAT3, FBXO42, FFAR2, FGD4, FGF10, FGF14, FHIP1A, FHIT, FIRRM, FLRT2, FMN1, FMO5, FOCAD, FOXA3, FOXO3, FOXP2, FPGT-TNNI3K, FRMD5, FRY, FUT6, FYB1, GABBR2, GABPB1, GABRB1, GABRG3, GALK2, GALNT13, GALNT18, GALNT9, GALNTL6, GAS6, GBP1, GLB1, GLDN, GLI1, GLRA1, GLRA2, GLRB, GNG12, GNL2, GNLY, GPC6, GPR137C, GPR155, GRB10, GREB1L, GRIA1, GRIA2, GRID1, GRID2, GRM1, GRM3, GRXCR1, GSG1L, GULP1, GYG1, HACE1, HADHB, HBE1, HBG2, HCAR1, HDAC4, HDAC9, HECTD1, HECW2, HEG1, HELZ, HFE, HHAT, HHATL, HIBADH, HIPK4, HMGA2, HMGB1, HNRNPU, HPRT1, HPSE2, HS3ST3B1, HS6ST2, HSD17B2, HSPA12B, HUS1, ICA1, ICA1L, IFFO1, IFIH1, IGF2BP2, IGFN1, IL16, IL18R1, IL18RAP, IL1RAPL2, IMMP1L, INKA2, INO80C, INPP5A, INTS9, IQCJ-SCHIP1, IQSEC1, IRF2BP2, ITGA9, ITIH5, ITPRIPL2, ITSN1, ITSN2, KANSL1L, KCNH1, KCNH7, KCNH8, KCNIP4, KCNMA1, KCNMB2, KCNQ1, KCNQ3, KCNQ5, KCNS3, KCTD20, KDM4A, KDM4C, KIAA0319L, KIAA1549L, KIF17, KIFAP3, KIR2DL3, KIR2DL4, KIR3DL1, KLF13, KLF3, KLF9, KLHL14, KLHL22, KMT2C, KMT5A, KNTC1, KPNA4, KRABD1, KRT86, LAMA1, LAMA3, LAMTOR4, LARGE1, LDB2, LHFPL3, LHX6, LILRB5, LIMCH1, LINGO2, LMLN, LPA, LPAR1, LRAT, LRBA, LRFN2, LRMDA, LRRC3B, LRRC4C, LRRK1, LSAMP, LTBP2, LTBP4, MACROD2, MADD, MALRD1, MAML3, MAN1A1, MAN1A2, MAP3K4, MAP3K5, MAPK6, MAPK8IP3, MARK3, MBD5, MBP, MCHR2, MCTP2, MDFIC, MEMO1, MERTK, METTL16, METTL25, MIB1, MICAL2, MITD1, MLLT3, MMP26, MORC4, MOV10L1, MRPL30, MRPL33, MRPS22, MRPS6, MRRF, MRTFA, MS4A1, MSH3, MSR1, MTUS2, MUC16, MUC19, MVP, MX2, MYH2, MYOCD, NAALADL2, NAF1, NARS2, NAV3, NCAM2, NCAPH2, NDST4, NEGR1, NELL1, NEURL1B, NF2, NFASC, NFIA, NFYC, NGEF, NKAIN2, NKAIN3, NLGN1, NOLC1, NOMO1, NOS1, NPFFR2, NPHP4, NPNT, NR3C1, NRG1, NRXN1, NRXN2, NTM, NTMT2, NTNG1, NTRK3, NUDCD3, NUDT5, NUP35, OAF, OAS1, OCA2, OCIAD1, OLFML1, ONECUT1, OPA3, OPCML, OR2M7, OR4N2, OR51B2, OR51B6, OSBPL9, OTUD7A, OVOL2, OXR1, P2RY8, PADI4, PAK5, PALLD, PAPLN, PAPPA2, PARD3, PARP1, PBX1, PBX3, PCDH15, PCDH9, PCDHA1, PCDHA10, PCDHA11, PCDHA12, PCDHA13, PCDHA2, PCDHA3, PCDHA4, PCDHA5, PCDHA6, PCDHA7, PCDHA8, PCDHA9, PCSK2, PCYT1B, PDE11A, PDE1C, PDZD2, PFKFB1, PGM5, PHACTR1, PHACTR2, PHACTR3, PHACTR4, PHIP, PHKB, PHYHIPL, PI4K2B, PICALM, PID1, PIK3R5, PITPNB, PKD1L1, PKP4, PLCB1, PLCB4, PLCE1, PLCL1, PLCXD3, PLEKHA6, PMFBP1, POF1B, POLE, POLG2, PPME1, PPP1R13B, PPP1R42, PPT1, PRKAA2, PRKAG2, PRKCE, PRKCI, PRKG1, PROM1, PRR16, PRRG2, PRSS23, PSG11, PSMA1, PSMD1, PSTK, PTK2B, PTPDC1, PTPRD, PTPRM, PTPRN2, PTPRR, PTPRT, PTPRZ1, PTX4, RAB4A, RAD21L1, RAD50, RAD51B, RADX, RALGPS1, RAP1A, RAPGEF1, RASAL2, RBFOX1, RBFOX3, RBMS3, RELN, REV3L, RGPD2, RGPD3, RGS6, RHD, RIC8B, RIMBP2, RIMS1, RIMS2, RIT1, RIT2, RNF4, RNGTT, ROBO1, ROR1, ROR2, RORA, RPRD1B, RSPO3, RTKN2, RTN4, RTTN, RXFP1, RXFP2, SAMD5, SANBR, SCAF11, SCAF8, SCAPER, SEL1L2, SELENOP, SELPLG, SERF1A, SERPINB7, SETBP1, SGCD, SGCZ, SGSM1, SH2B3, SH3RF1, SH3RF3, SHANK1, SHANK2, SIPA1L1, SIPA1L3, SKA2, SLC16A10, SLC25A20, SLC25A21, SLC27A2, SLC35B2, SLC35D1, SLC35F1, SLC35F4, SLC36A4, SLC38A9, SLC5A3, SLC5A4, SLC9A9, SLCO4C1, SMARCC1, SNX30, SOBP, SOX6, SP100, SP140L, SPAG16, SPARCL1, SPDYE3, SPINK5, SPRY4, SPTLC3, SRR, SRRM4, SS18, SSH1, SSPN, ST18, ST6GALNAC3, ST7L, STARD13, STK3, STK32B, STON1, STON1-GTF2A1L, STOX1, STPG2, STS, STXBP5L, SUDS3, SULT1C3, SUMF1, SUPT3H, SUSD6, SV2C, SVOPL, SYNDIG1, SYNE2, SYNPR, TAB3, TACR1, TAFA1, TAFA4, TAFA5, TANGO6, TAOK1, TBC1D13, TBC1D22A, TBC1D32, TBC1D3G, TBC1D3H, TBC1D5, TBC1D9, TDRD9, TEAD1, TEKT1, TENM1, TENM2, TENT5A, TENT5D, TEX36, THBS4, THSD4, THSD7B, TIGD5, TLE4, TMEFF2, TMEM117, TMEM132B, TMEM156, TMEM175, TMEM232, TMEM260, TMEM38A, TMEM40, TMOD1, TMPRSS3, TMTC2, TMTC3, TNFAIP6, TNN, TNRC18, TNS3, TOX3, TPD52L1, TRIM2, TRIM36, TRIM5, TRPC5, TRPC6, TRPM3, TRPM6, TSC2, TSHZ2, TSLIG3B, TSPAN14, TSPAN18, TSPAN8, TTC34, TTC6, TTI1, TTN, UBE2D2, UBE2E2, UBE2F, UBE2G1, UBE2W, UBR1, UCHL1, UGGT2, UGT1A10, UGT1A7, UGT1A8, UGT1A9, UGT2A1, ULK4, UNC13C, UNK, UPB1, UPP2, USP12, USP15, USP4, UTRN, VAT1L, VTI1B, WDFY3, WDR43, WDR44, WHRN, WIPF3, XIRP2, XPO4, XYLT1, YAP1, ZBTB20, ZDHHC21, ZEB2, ZFHX3, ZFX, ZFYVE16, ZGRF1, ZHX3, ZMIZ1, ZNF208, ZNF318, ZNF341, ZNF343, ZNF385D, ZNF398, ZNF419, ZNF438, ZNF503, ZNF554, ZNF626, ZNF684, ZNF69, ZNF704, ZNF716, ZNF804A, ZNF804B, ZNFX1, ZRANB3, ZZEF1
Column: 41467_2020_15271_MOESM5_ESM.xlsx-MShef11_low_O2_mutated_FPKM-Probe
Caption: Across all subclones, we detected 5695 de novo SNVs in **4**  Supplementary Data 4

Genes (831): ABCA13, ABCB7, ABTB3, ACKR2, ACSL6, ACTN1, ADAM12, ADAM18, ADAMTS12, ADAMTSL1, ADARB2, ADCY2, ADGRA1, ADGRB3, ADGRL3, ADGRL4, ADIPOR2, ADPRHL1, AFG1L, AGBL4, AIRIM, AK8, AKAP9, AKR1B10, AKR1C2, ALDH1A2, ALDH6A1, ALMS1, ALOX12B, ALPK2, ALPK3, AMPD1, ANKRD12, ANKRD30A, ANKRD30B, ANKS1A, AOAH, AOPEP, APP, ARB2A, ARHGAP10, ARHGAP21, ARHGAP22, ARHGEF10, ARHGEF37, ARID1A, ARID1B, ARID2, ARMC9, ARMH1, ASB5, ASCC1, ASIC2, ATP13A4, ATP2C1, ATP6AP2, ATP6V0E1, ATP8A2, ATP9B, ATXN1, AUTS2, BABAM2, BACH2, BANP, BBOF1, BBS10, BBX, BCAS1, BCAS3, BCKDHB, BCL9, BHLHE41, BIRC3, BLTP3B, BMERB1, BMP6, BPY2B, BRAP, BRMS1L, BRWD1, BSN, BTNL3, BTRC, C11orf52, C11orf65, C12orf75, C4orf17, C4orf51, C6orf58, C8orf34, C9orf43, CA10, CA8, CACNA1B, CACNA1C, CACNA1D, CACNA2D3, CADM2, CADPS2, CALCR, CALN1, CAMK2B, CAMTA1, CAPN14, CARMIL1, CAST, CAV2, CCDC13, CCDC152, CCDC171, CCDC178, CCDC181, CCDC186, CCDC192, CCDC60, CCDC88C, CCDC93, CCNB3, CCND1, CCSER1, CD274, CD28, CD300A, CD36, CDC42BPB, CDCP1, CDH12, CDH13, CDH18, CDH19, CDH4, CDH6, CDH8, CDHR1, CDK12, CDK14, CDYL2, CEACAM21, CECR2, CEP135, CEP72, CES3, CFAP418, CFAP54, CFHR2, CFLAR, CFTR, CHADL, CHFR, CHI3L2, CHIC1, CHRM3, CHRNA7, CHST15, CIT, CLEC12A, CLIC4, CLMB, CLYBL, CMPK2, CMYA5, CNNM2, CNOT1, CNTN3, CNTN4, CNTN5, CNTNAP2, COA1, COL16A1, COL22A1, COL23A1, CPAMD8, CPNE4, CPQ, CREB5, CRISP1, CRYBG1, CSDC2, CSF2RA, CSGALNACT1, CSMD2, CSNK2A1, CTNNA2, CTNNA3, CTNND2, CUX1, CUZD1, CWF19L2, CYLD, CYP4X1, CYP7B1, CYP8B1, DAB1, DAPP1, DCAF8, DCC, DCDC1, DCTN3, DDC, DDX4, DESI1, DFFB, DGKB, DIAPH3, DIDO1, DIO2, DIP2C, DIPK1B, DKC1, DKK2, DLG2, DLGAP2, DLGAP5, DMBT1, DMD, DNAAF4, DNAAF5, DNAH10, DNAH3, DNAJC3, DNAJC7, DNM3, DOK6, DPY19L1, DPY30, DSCAM, DSEL, DTNA, DUXA, DYNC1LI2, DYRK3, DYTN, EDA, EDEM2, EDNRA, EEA1, EEF1D, EHBP1, EIF2B5, EIPR1, ELAVL3, ELAVL4, ELF1, ELMO2, ENKUR, ENOX2, ENTPD3, EPHX2, EPHX4, EPSTI1, ERBB4, ERBIN, ERC2, ERG, ESR2, ESRRA, EYS, FAM107B, FAM169A, FAM171A2, FAM220A, FAM24B, FANCL, FAT3, FBXO42, FFAR2, FGD4, FGF10, FGF14, FHIP1A, FHIT, FIRRM, FLRT2, FMN1, FMO5, FOCAD, FOXA3, FOXO3, FOXP2, FPGT-TNNI3K, FRMD5, FRY, FUT6, FYB1, GABBR2, GABPB1, GABRB1, GABRG3, GALK2, GAS6, GBP1, GLB1, GLDN, GLI1, GLRA1, GLRA2, GLRB, GNG12, GNL2, GNLY, GPC6, GPR137C, GPR155, GRB10, GREB1L, GRIA1, GRIA2, GRID1, GRID2, GRM1, GRM3, GRXCR1, GSG1L, GULP1, GYG1, HACE1, HADHB, HBE1, HBG2, HCAR1, HDAC4, HDAC9, HECTD1, HECW2, HEG1, HELZ, HFE, HHAT, HHATL, HIBADH, HIPK4, HMGA2, HMGB1, HPRT1, HPSE2, HS3ST3B1, HS6ST2, HSD17B2, HSPA12B, HUS1, ICA1, ICA1L, IFFO1, IFIH1, IGF2BP2, IGFN1, IL16, IL18R1, IL18RAP, IL1RAPL2, IMMP1L, INKA2, INO80C, INPP5A, INTS9, IQCM, IQSEC1, IRF2BP2, ITGA9, ITIH5, ITPRIPL2, ITSN1, ITSN2, KANSL1L, KCNH1, KCNH7, KCNH8, KCNIP4, KCNMA1, KCNMB2, KCNQ1, KCNQ3, KCNQ5, KCNS3, KCTD20, KDM4A, KDM4C, KIAA0319L, KIAA1549L, KIF17, KIFAP3, KIR2DL3, KIR2DL4, KIR3DL1, KLF13, KLF3, KLF9, KLHL14, KLHL22, KMT2C, KMT5A, KNTC1, KPNA4, KRABD1, KRT86, LAMA1, LAMA3, LAMTOR4, LARGE1, LDB2, LHFPL3, LHX6, LILRB5, LIMCH1, LINGO2, LMLN, LPA, LPAR1, LRAT, LRBA, LRFN2, LRMDA, LRRC3B, LRRC4C, LRRK1, LSAMP, LTBP2, LTBP4, MACROD2, MADD, MALRD1, MAML3, MAN1A1, MAN1A2, MAP3K4, MAP3K5, MAPK6, MAPK8IP3, MARCHF1, MARCHF8, MARK3, MBD5, MBP, MCHR2, MCTP2, MDFIC, MEMO1, MERTK, METTL16, METTL25, MIB1, MITD1, MLLT3, MMP26, MORC4, MOV10L1, MRPL30, MRPL33, MRPS22, MRPS6, MRRF, MRTFA, MS4A1, MSH3, MSR1, MTUS2, MUC16, MUC19, MVP, MX2, MYH2, MYOCD, NAALADL2, NAF1, NARS2, NAV3, NCAM2, NCAPH2, NDST4, NEGR1, NELL1, NEURL1B, NF2, NFASC, NFIA, NFYC, NGEF, NKAIN2, NKAIN3, NLGN1, NOLC1, NOMO1, NOS1, NPFFR2, NPHP4, NPIPA1, NPIPA3, NPNT, NR3C1, NRG1, NRXN1, NRXN2, NTM, NTMT2, NTNG1, NTRK3, NUDCD3, NUDT5, NUP35, OAF, OAS1, OCA2, OCIAD1, OLFML1, ONECUT1, OPA3, OPCML, OR2M7, OR4N2, OR51B5, OR51B6, OSBPL9, OTUD7A, OVOL2, OXR1, P2RY8, PADI4, PAK5, PALLD, PAPLN, PAPPA2, PARD3, PARP1, PBX1, PBX3, PCDH15, PCDH9, PCDHA1, PCDHA10, PCDHA11, PCDHA12, PCDHA13, PCDHA2, PCDHA3, PCDHA4, PCDHA5, PCDHA6, PCDHA7, PCDHA8, PCDHA9, PCSK2, PCYT1B, PDE11A, PDE1C, PDZD2, PGM5, PHACTR1, PHACTR2, PHACTR3, PHACTR4, PHIP, PHKB, PHYHIPL, PI4K2B, PICALM, PID1, PIK3R5, PITPNB, PKD1L1, PKP4, PLCB1, PLCB4, PLCE1, PLCL1, PLCXD3, PLEKHA6, PMFBP1, POF1B, POLE, POLG2, PPME1, PPP1R13B, PPP1R42, PPT1, PRKAA2, PRKAG2, PRKCE, PRKCI, PRKG1, PROM1, PRR16, PRRG2, PRSS23, PSG11, PSMA1, PSMD1, PSTK, PTK2B, PTPDC1, PTPRD, PTPRM, PTPRN2, PTPRR, PTPRT, PTPRZ1, PTX4, RAB4A, RAD21L1, RAD50, RAD51B, RADX, RALGPS1, RAP1A, RAPGEF1, RASAL2, RBFOX1, RBFOX3, RBMS3, RELN, REV3L, RGPD2, RGPD3, RGS6, RHD, RIC8B, RIMBP2, RIMS1, RIMS2, RIT1, RIT2, RNF4, RNGTT, ROBO1, ROR1, ROR2, RORA, RPRD1B, RSPO3, RTKN2, RTN4, RTTN, RXFP1, RXFP2, SAMD5, SANBR, SCAF11, SCAF8, SCAPER, SEL1L2, SELENOP, SELPLG, SERF1A, SERPINB7, SETBP1, SGCD, SGCZ, SGSM1, SH2B3, SH3RF1, SH3RF3, SHANK1, SHANK2, SIPA1L1, SIPA1L3, SKA2, SLC16A10, SLC25A20, SLC25A21, SLC27A2, SLC35B2, SLC35D1, SLC35F1, SLC35F4, SLC36A4, SLC38A9, SLC5A3, SLC5A4, SLC9A9, SLCO4C1, SMARCC1, SNX30, SOBP, SOX6, SP100, SP140L, SPAG16, SPARCL1, SPDYE3, SPINK5, SPRY4, SPTLC3, SRR, SRRM4, SS18, SSH1, SSPN, ST18, ST6GALNAC3, ST7L, STK3, STK32B, STON1, STON1-GTF2A1L, STOX1, STPG2, STS, STXBP5L, SUDS3, SULT1C3, SUMF1, SUPT3H, SUSD6, SV2C, SVOPL, SYNDIG1, SYNE2, SYNPR, TAB3, TACR1, TAFA1, TAFA4, TAFA5, TANGO6, TAOK1, TBC1D13, TBC1D22A, TBC1D32, TBC1D5, TBC1D9, TDRD9, TEAD1, TEKT1, TENM1, TENM2, TENT5A, TENT5D, TEX36, THBS4, THSD4, THSD7B, TIGD5, TLE4, TMEFF2, TMEM117, TMEM132B, TMEM156, TMEM175, TMEM232, TMEM260, TMEM38A, TMEM40, TMOD1, TMPRSS3, TMTC2, TMTC3, TNFAIP6, TNN, TNNI3K, TNRC18, TNS3, TOX3, TPD52L1, TRIM2, TRIM36, TRIM5, TRPC5, TRPC6, TRPM3, TRPM6, TSC2, TSHZ2, TSLIG3B, TSPAN14, TSPAN18, TSPAN8, TTC34, TTC6, TTI1, TTN, UBE2D2, UBE2E2, UBE2F, UBE2G1, UBE2W, UBR1, UCHL1, UGGT2, UGT1A10, UGT1A7, UGT1A8, UGT1A9, UGT2A1, ULK4, UNC13C, UNK, UPB1, UPP2, USP12, USP15, USP4, UTRN, VAT1L, VTI1B, WDFY3, WDR43, WDR44, WHRN, WIPF3, XIRP2, XPO4, XYLT1, YAP1, ZBTB20, ZDHHC21, ZEB2, ZFHX3, ZFX, ZFYVE16, ZGRF1, ZHX3, ZMIZ1, ZNF208, ZNF318, ZNF341, ZNF343, ZNF385D, ZNF398, ZNF419, ZNF438, ZNF503, ZNF554, ZNF626, ZNF684, ZNF69, ZNF704, ZNF716, ZNF804A, ZNF804B, ZNFX1, ZRANB3, ZZEF1
Column: 41467_2020_15271_MOESM5_ESM.xlsx-MShef11_low_O2_mutated_FPKM-ID
Caption: Across all subclones, we detected 5695 de novo SNVs in **4**  Supplementary Data 4

Paper: PMC7089967 (part 6 of 6)
